Paper: PMC11358412
Gene lists read by software from the paper's tables and supplementary files (Rummagene). Names were converted to human gene symbols, whatever the organism studied; row order is not kept.

Column: 41408_2024_1108_MOESM1_ESM.pdf-1-ABL1
Genes (32): AKT1 ARID1B ATG2B ATXN1 BCL2L11 BIRC2 BRCA1 BTK CCND1 CD28 CDK4 CEBPA CRBN CSF3R CUX1 DDX3X DNAJC21 EBF1 ELANE ERCC4 FAF1 FANCF FBXW7 FOXO3 G6PC3 GNA13 GSKIP HLA-B HLA-DRB1 IDH1 IKZF1 INPP5D

Column: 41408_2024_1108_MOESM1_ESM.pdf-1-ABL2
Genes (32): ALK ARID2 ATG5 B2M BCL3 BIRC3 BRCA2 CALR CCND2 CD40 CDK6 CHEK2 CREBBP CSNK1A1 CXCR4 DDX41 DNMT3A EED EP300 ERCC6L2 FANCA FANCG FGFR1 FOXO4 GATA1 GNAI2 H1-4 HLA-C HLA-DRB5 IDH2 IKZF2 IRF2BP2

Column: 41408_2024_1108_MOESM1_ESM.pdf-1-ACD
Genes (32): ANKRD26 ARID5B ATM BCL10 BCL6 BLM BRCC3 CARD11 CCND3 CD58 CDKN1B CIC CRLF2 CTC1 CYLD DEK DTX1 EFL1 EPCAM ERG FANCB FANCI FGFR3 FOXP1 GATA2 GNAS HACE1 HLA-DQA1 HLF IGH IKZF3 IRF4

Column: 41408_2024_1108_MOESM1_ESM.pdf-1-ACTG1
Genes (32): APC ASXL1 ATP6AP1 BCL11A BCOR BLNK BRIP1 CBFA2T3 CCR4 CD70 CDKN2A CIITA CRYBG1 CTCF DCAF7 DHX15 DUSP2 EGFR EPHA7 ETNK1 FANCC FANCL FIP1L1 FUBP1 GATA3 GNB1 HAVCR2 HLA-DQA2 HNRNPA2B1 IGK IL3 IRF8

Column: 41408_2024_1108_MOESM1_ESM.pdf-1-AFDN
Genes (32): ARAF ASXL2 ATP6V1B2 BCL11B BCORL1 BMI1 BTG1 CBFB CCR7 CD79A CDKN2B CKS1B CSF1R CTLA4 DCTN1 DIS3 DUSP22 EGR1 EPOR ETV6 FANCD2 FANCM FLT3 FUS GFI1 GPR183 HAX1 HLA-DQB1 HUWE1 IGL IL7R ITK

Column: 41408_2024_1108_MOESM1_ESM.pdf-1-AFF1
Genes (32): ARID1A ASXL3 ATRX BCL2 BCR BRAF BTG2 CBL CD274 CD79B CDKN2C CLTC CSF2RB CTNNB1 DDB1 DKC1 DUX4 EIF4A2 EPS15 EZH2 FANCE FAS FOXO1 FYN GLIS2 GRB2 HLA-A HLA-DQB2 ID3 IKBKB INO80 ITPKB

Column: 41408_2024_1108_MOESM1_ESM.pdf-2-JAK1
Genes (33): KDM5C KMT2A LCK LYL1 MAML2 MDM2 MGA MLLT10 MSC MYB NCOR1 NHP2 NR3C1 NTRK3 P2RY8 PCM1 PEG3 PIK3R1 POT1 PRPF8 PTPRK RARA REL RIT1 RPL15 RPL35 RPS17 RPS29 RUNX1T1 SETBP1 SH2D1A SP140 SSBP2

Column: 41408_2024_1108_MOESM1_ESM.pdf-2-JAK2
Genes (31): KDM6A KMT2B LMO1 MAD2L2 MAN2C1 MECOM MLLT11 MSH2 MYBBP1A NDE1 NIPBL NRAS NUDT15 PAG1 PDCD1 PHF6 PIM1 PPM1D PRPS1 RARB RET ROBO1 RPL18 RPL35A RPS19 RPS7 SAMD9 SETD1B SLX4 SPEN STAG2

Column: 41408_2024_1108_MOESM1_ESM.pdf-2-JAK3
Genes (32): KIT KMT2C LMO2 MAF MAP2K1 MEF2B MLLT3 MSH6 MYC NF1 NOP10 NSD1 NUMA1 PALB2 PDCD1LG2 PICALM PLCG1 PRDM1 PSMB5 RAD21 RASA2 RFTN1 ROBO2 RPL23 RPL5 RPS24 RRAGC SAMD9L SETD2 SMARCA4 SPI1 STAT3

Column: 41408_2024_1108_MOESM1_ESM.pdf-2-JUNB
Genes (33): KLF2 KMT2D LSM14A MAFA MAP3K14 MEF2D MLF1 MNX1 MSN MYD88 NFKB2 NOTCH1 NSD2 NUP214 PARN PDGFRA PIGA PLCG2 PRDM16 PTEN RAD51 RB1 RFWD3 ROS1 RPL26 RPN1 RPS26 RRAS SAMHD1 SF3B1 SMC1A SQSTM1 STAT5B

Column: 41408_2024_1108_MOESM1_ESM.pdf-2-KANSL1
Genes (33): KLHL14 KRAS LTB MAFB MAX MET MLH1 MPL MTCP1 MYH11 NFKBIA NOTCH2 NT5C2 NUP98 PAX5 PDGFRB PIK3CA PML PRKCB PTPN1 RAD51C RBM15 RHOA RPL10 RPL27 RPS10 RPS27 RTEL1 SBDS SGK1 SMC3 SRP72 STAT6

Column: 41408_2024_1108_MOESM1_ESM.pdf-2-KAT6A
Genes (33): KLHL6 LAMB4 LUC7L2 MALT1 MBD4 MFHAS1 MLLT1 MRTFA MTHFR NAF1 NFKBIE NPM1 NTRK2 OSBPL10 PBX1 PDS5B PIK3CD PMS2 PRKD2 PTPN11 RANBP2 RCSD1 RHOH RPL11 RPL31 RPS15A RPS28 RUNX1 SEC31A SH2B3 SOCS1 SRSF2 STIL

Column: 41408_2024_1108_MOESM1_ESM.pdf-3-STMN1
Genes (10): TCF3 TERT TLX1 TP53 TRAF3 U2AF1 UBTF WRAP53 ZBTB16 ZMIZ1

Column: 41408_2024_1108_MOESM1_ESM.pdf-3-SUSD2
Genes (10): TCF7 TET2 TLX3 TP63 TRAF5 U2AF2 USB1 WT1 ZBTB33 ZNF292

Column: 41408_2024_1108_MOESM1_ESM.pdf-3-SUZ12
Genes (10): TCL1A TFRC TNFAIP3 TP73 TRB UBA1 USH2A WWOX ZBTB7A ZNF384

Column: 41408_2024_1108_MOESM1_ESM.pdf-3-SYK
Genes (10): TCL1B TGDS TNFRSF14 TPMT TRD UBE2R2 VAV1 XBP1 ZEB2 ZRSR2

Column: 41408_2024_1108_MOESM1_ESM.pdf-3-TAL1
Genes (9): TENT5C TINF2 TNFRSF1B TRA TRG UBE2T VHL XPO1 ZFP36L1

Column: 41408_2024_1108_MOESM1_ESM.pdf-3-TBL1XR1
Genes (8): TLR8 TOX TRAF2 TYK2 UBR5 VPREB1 XRCC2 ZFP36L2

Column: 41408_2024_1108_MOESM2_ESM.xlsx-S8-Unnamed_7
Genes (237): ABL1 ACTG1 AFDN AFF1 AKT1 ALK APC ARAF ARID1A ARID1B ARID2 ARID5B ASTL ASXL3 ATG2B ATM ATRX ATXN1 BCL10 BCL11A BCL11B BCL3 BCL6 BCOR BIRC2 BIRC3 BLNK BRAF BRCA1 BRCA2 BRIP1 CARD11 CBFA2T3 CBL CCND2 CCND3 CD274 CD58 CD79A CDKN2A CEBPA CHEK2 CIC CIITA CLTC CREBBP CRYBG1 CSF1R CSF2RB CSF3R CTC1 CTNNB1 CXCR4 DCAF7 DDX41 DHX15 DIS3 DTX1 DUSP22 DUX4 EFL1 EIF4A2 EP300 EPOR EPS15 ERCC6L2 ETNK1 ETV6 FANCB FANCD2 FANCE FANCI FANCM FBXW7 FGFR1 FIP1L1 FLT3 FOXO1 FOXO3 FOXO4 FYN GATA1 GNA13 GNAI2 GNAS GSKIP HLA-A HLA-C HLA-DQA1 HLA-DRB1 HLA-DRB5 HLF HUWE1 IDH1 IDH2 IKBKB IL7R INO80 INPP5D IRF3 IRF4 ITK ITPKB JAK1 KANSL1 KAT6A KDM5C KIT KLHL14 KLHL6 KMT2B KMT2C KMT2D KRAS LAMB4 LSM14A LYL1 MAFB MAML2 MAP2K1 MAP3K14 MBD4 MECOM MEF2D MFHAS1 MGA MLF1 MLH1 MLLT1 MLLT10 MPL MRTFA MSH6 MTCP1 MYBBP1A MYBPC3 MYC MYD88 MYH11 NBEAL2 NCOR1 NF1 NFKB2 NIPBL NOL4L NOTCH1 NRAS NSD1 NSD2 NUMA1 NUP214 OR10G2 OS9 PAG1 PBX1 PCM1 PDGFRB PDS5B PEG3 PIK3CD PIK3R1 PIM1 PLCG1 PLCG2 PML PMS2 POT1 PPM1D PRDM1 PRDM16 PSD PTEN PTPN1 PTPN11 PTPRK RANBP2 RBM15 RET RIPOR1 ROBO2 ROS1 RRAS RTEL1 RUNX1T1 SAMD9L SBDS SETBP1 SETD1B SETD2 SF3B1 SGK1 SH2B3 SH2D1A SLX4 SMARCA4 SMC1A SMC3 SMTNL2 SP140 SPEN SPI1 SSBP2 STAG2 STAT3 STIL SUSD2 SUZ12 TAF8 TAL1 TCF3 TCF7 TERT TET2 TFRC TLR8 TLX1 TLX3 TRAF2 TRAF5 TYK2 U2AF2 UBR5 UBTF USH2A VWCE WRAP53 WT1 WWOX XPO1 XRCC2 ZBTB16 ZBTB33 ZBTB7A ZEB2 ZFP36L2 ZNF292 ZRSR2

Column: 41408_2024_1108_MOESM2_ESM.xlsx-S9-Unnamed_7
Genes (27): ANKRD26 APC ARID1B ARID5B ASXL2 BRCA2 CEBPA CRYBG1 CTCF ERCC6L2 FBXW7 FOXP1 HACE1 HLA-DRB1 IKZF3 KIT MAML2 MLLT3 NF1 NPM1 PML RAD21 RPS24 TET2 TNFRSF1B XPO1 ZFP36L2

Column: 41408_2024_1108_MOESM2_ESM.xlsx-S10-Unnamed_8
Genes (130): ABL1 ABL2 AFDN ALK APC ARID1B ARID2 ASXL3 ATXN1 BCL11A BCL2 BCR BLNK BMI1 BRAF BRCA1 BRIP1 BTG1 CARD11 CBFA2T3 CBFB CD58 CDKN2A CLTC CRLF2 CRYBG1 CSNK1A1 CTCF CXCR4 CYP2E1 DCAF7 DNMT3A DUSP22 DUX4 EBF1 EGFR EPOR ERG ETV6 FAF1 FANCA FANCC FANCI FBXW7 FLT3 FOXO1 FOXP1 HLA-DQA2 HLA-DRB1 HLA-DRB5 HUWE1 IGH IGK IGL IKZF1 IKZF2 INPP5D IRF4 KDM6A KMT2A KMT2C LCK MAML2 MECOM MLLT1 MLLT10 MLLT3 MRTFA MYH11 NIPBL NOTCH1 NSD2 NTRK2 NUP214 NUP98 OSBPL10 P2RY8 PAG1 PAX5 PBX1 PCM1 PICALM PIK3R1 PLCG2 PML PMS2 PRDM16 PRKCB PRSS3 PTPN11 PTPRK RARA RARB RB1 RFWD3 ROBO1 ROBO2 RPL23 RTEL1 RUNX1 RUNX1T1 SGK1 SH2B3 SH2D1A SPI1 SRP72 STMN1 SUZ12 SYK TAL1 TBL1XR1 TCF3 TERT TNFRSF1B TP73 TRAF2 TRB TRG U2AF2 UBE2R2 UBR5 USH2A VAV1 WWOX XBP1 XPO1 XRCC2 ZEB2 ZFP36L2 ZNF384

Column: 41408_2024_1108_MOESM2_ESM.xlsx-S11-Unnamed_7
Genes (8): BRAF EP300 G6PC3 KRAS NCOR1 NPM1 TBL1XR1 TERT

Column: 41408_2024_1108_MOESM2_ESM.xlsx-S12-Unnamed_7
Genes (10): CEBPA GATA2 IKZF3 KIT NF1 NPM1 RAD21 TBL1XR1 TET2 TNFRSF1B
